Paper: PMC11108979
Source: Rummagene, which extracts columns of genes from supplementary tables. Genes are given as human symbols even where the study used another organism, and not in the table's order.

Column: mmc1.docx-0-Code
Genes (5): FANCC PKHD1 PACC1 ASAH1 PC
